Paper: PMC10775408
Gene lists read by software from the paper's tables and supplementary files (Rummagene). Names were converted to human gene symbols, whatever the organism studied; row order is not kept.

Column: nihpp-2023.12.22.23300365v1.nxml-Table_2-Gene_name
Genes (16): CTDP1, EHMT1, ERICH1, FANCA, KANSL1, MAD1L1, MAPT, NFKB1, RASA3, SENP7, SIPA1L3, ZNF177, ZNF266, ZNF420, ZNF559-ZNF177, ZNF568

Column: media-14.xlsx-S5-S5_20_most_frequently_annotated_genes_to_trans_SNPs_in_saliva_dataset
Genes (13): CTDP1, EHMT1, FANCA, HLA-DQA1, KANSL1, MAD1L1, MAPT, NFKB1, SIPA1L3, ZNF266, ZNF420, ZNF568, ZNF66

Column: media-14.xlsx-S8-S8_20_most_frequently_annotated_genes_to_long-range_cis_SNPs_in_saliva_dataset
Genes (11): BLK, BTN3A2, HLA-B, HLA-C, MFHAS1, MSRA, SOX7, TNKS, TRIM48, TSBP1, XKR6

Column: media-14.xlsx-S9-Unnamed_3
Genes (55): ABCA7, ADAM10, ALDOA, APH1B, APOC1, APOC2, APOC4, ARHGAP27, ARHGAP45, BCL3, BIN1, CD2AP, CLASRP, CLPTM1, CNN2, CSTF1, DGKQ, DOC2A, DYDC1, EXOC3L2, FNBP4, GPC2, HLA-DQA2, HLA-DQB1, HLA-DQB2, HLA-DRB5, HS3ST1, INPP5D, JAZF1, KANSL1, LINC02210-CRHR1, MAPT, MAT1A, MS4A3, MS4A4A, MS4A6A, MS4A6E, NECTIN2, NYAP1, PICALM, PRSS36, PSMC3, PTK2B, PVR, RELB, SCIMP, SLC24A4, SLC39A13, SPI1, TLCD3B, TP53INP1, TREML2, TSC22D4, TSPAN14, YPEL3

Column: media-14.xlsx-S9-Unnamed_7
Genes (53): ABCA7, ADAM10, ADAMTS4, APH1B, APOC1, APOC2, APOC4, ARHGAP45, BCAM, BCL3, BIN1, CASS4, CD2AP, CLASRP, CLPTM1, CLU, CNN2, CRHR1, CSTF1, DOC2A, DYDC1, HLA-DQA1, HLA-DRA, IDUA, INPP5D, JAZF1, KANSL1, MAPT, MCM7, MS4A2, MS4A3, MS4A4A, MS4A4E, MS4A6A, MS4A6E, NDUFAF6, NECTIN2, NSF, NUP160, NYAP1, PICALM, PLEKHM1, PRSS36, PSMC3, PTK2B, SLC24A4, SNX31, SPI1, TAOK2, TLCD3B, TREML2, TSC22D4, TSPAN14

Column: media-14.xlsx-S10-Unnamed_3
Genes (42): ABCA7, ADAM10, APOC2, ARHGAP45, BCL3, BIN1, BTNL2, CASS4, CD2AP, CEACAM16, CLASRP, CLPTM1, CLU, CR1, DGKQ, DOC2A, FNBP4, GPC2, HLA-DQA1, HLA-DQA2, HLA-DQB1, HLA-DRB1, HLA-DRB5, KANSL1, LINC02210-CRHR1, MAPT, MS4A3, MS4A6A, MS4A6E, NECTIN2, NYAP1, PICALM, PRDM7, PRSS36, PSMC3, PVR, RELB, SLC24A4, TLCD3B, TP53INP1, TREML2, TSPAN14

Column: media-14.xlsx-S10-Unnamed_7
Genes (42): ADAM10, APOC1, APOC2, APOC4, ARHGAP45, BCAM, BCL3, BIN1, BTNL2, CD2AP, CLASRP, CLPTM1, CLU, CR1, CSTF1, DGKQ, DOC2A, FERMT2, GDPD3, IDUA, KANSL1, MAPT, MS4A2, MS4A3, MS4A4E, MS4A6A, MS4A6E, NDUFAF6, NECTIN2, NSF, NUP160, NYAP1, PICALM, PPP4C, PRDM7, PRSS36, PSMC3, SLC24A4, STAG3, TLCD3B, TREML2, TSPAN14

Column: media-14.xlsx-S11-Unnamed_3
Genes (45): ABCA7, ADAM10, APH1B, APOC1, APOC2, ARHGAP45, BCL3, BIN1, CD2AP, CLASRP, CLPTM1, CLU, DGKQ, DOC2A, DYDC1, EXOC3L2, FNBP4, GPC2, HLA-DQA2, HLA-DQB1, HLA-DRB5, JAZF1, KANSL1, LINC02210-CRHR1, MAPT, MAT1A, MS4A3, MS4A6A, MS4A6E, NECTIN2, NYAP1, PICALM, PPP1R37, PRDM7, PSMC3, PVR, RELB, SCIMP, SLC24A4, SLC39A13, TLCD3B, TP53INP1, TREML2, TSPAN14, YPEL3

Column: media-14.xlsx-S11-Unnamed_7
Genes (42): ABCA7, ADAM10, APH1B, APOC1, APOC2, BCAM, BCL3, BIN1, BTNL2, CD2AP, CLASRP, CLPTM1, CLU, CRHR1, DOC2A, DYDC1, HLA-DQA1, HLA-DRA, IDUA, JAZF1, KANSL1, MAPT, MS4A2, MS4A4E, MS4A6A, MS4A6E, NDUFAF6, NECTIN2, NUP160, NYAP1, PILRA, PLEC, PPP1R37, PRDM7, RAPSN, SLC24A4, SNX31, TLCD3B, TREML2, TSPAN14, WNT3, ZNF3

Column: media-14.xlsx-S12-Unnamed_3
Genes (15): ARHGAP27, CRHR1, CTF1, DGKQ, ELOVL7, GAK, HIP1R, KANSL1, LINC02210-CRHR1, MAPT, NDUFAF2, PLEKHM1, SNCA, TMEM175, WNT3

Column: media-14.xlsx-S12-Unnamed_7
Genes (18): ARHGAP27, ARL17B, CRHR1, DGKQ, ELOVL7, FBXL19, GAK, HIP1R, KANSL1, MAPT, NCOR1, NSF, NUCKS1, PLEKHM1, SETD1A, SNCA, TMEM175, WNT3

Column: media-14.xlsx-S13-Unnamed_7
Genes (15): ARHGAP27, ARL17B, CRHR1, DGKQ, GAK, HIP1R, KANSL1, MAPT, NCOR1, NDUFAF2, NSF, NUP42, PLEKHM1, SNCA, WNT3

Column: media-14.xlsx-S14-Unnamed_3
Genes (14): ACMSD, ARHGAP27, CRHR1, DGKQ, GAK, HIP1R, KANSL1, LINC02210-CRHR1, MAPT, NDUFAF2, PLEKHM1, SNCA, STK39, TMEM175

Column: media-14.xlsx-S14-Unnamed_7
Genes (16): ARHGAP27, CRHR1, DGKQ, ELOVL7, GAK, HIP1R, KANSL1, MAPT, NCOR1, NDUFAF2, NSF, PLEKHM1, SNCA, STK39, TMEM175, WNT3
